Paper: PMC10522382
Gene lists read by software from the paper's tables and supplementary files (Rummagene). Names were converted to human gene symbols, whatever the organism studied; row order is not kept.

Column: aging-15-205005-s002.docx-0-Supplementary_Table_1_The_list_of_434_anoikis-related_genes_ARGs
Caption: were selected from Genecards according to the criterion of a correlation score > 0.4 (**Supplementary Table 1**)
Genes (412): ABHD2, ABHD4, ABL1, ACP1, ACTG1, ADAMTSL1, ADCY10, AFAP1L1, AFP, AKT1, AKT2, AKT3, ANGPTL2, ANGPTL4, ANKRD13C, ANXA2, ANXA5, APOBEC3G, AR, ARHGDIA, ARHGDIB, ARHGEF7, ATF2, ATF4, BAD, BAG1, BAG4, BAK1, BAX, BCAR1, BCL2, BCL2L1, BCL2L11, BCL2L15, BCL2L2, BDNF, BID, BIN1, BIRC3, BIRC5, BMF, BMP6, BNIP3, BNIP3L, BRAF, BRCA2, BSG, BST2, BUB1, BUB3, CALR, CASP10, CASP2, CASP3, CASP6, CASP8, CASP9, CAV1, CBL, CCAR2, CCDC178, CCDC80, CCN1, CCN2, CCN6, CCND1, CCR7, CD151, CD24, CD36, CD44, CD63, CDC25C, CDC42, CDCP1, CDH1, CDH2, CDH3, CDK1, CDK11A, CDK11B, CDKN1A, CDKN1B, CDKN2A, CDKN3, CEACAM1, CEACAM3, CEACAM4, CEACAM5, CEACAM6, CEACAM8, CEBPB, CEMIP, CFLAR, CHEK2, CLDN1, CLU, COL13A1, COL4A2, CPEB2, CPT1A, CRABP2, CRIPTO, CRYAB, CRYBA1, CSK, CSNK2A1, CSPG4, CTBP1, CTNNA1, CTNNB1, CTNND1, CTTN, CXCL12, CXCL8, CXCR4, CYCS, DAP3, DAPK1, DAPK2, DLG1, DOCK1, DYNLL2, E2F1, EDA2R, EDAR, EDIL3, EEF1A1, EEF2K, EGF, EGFR, EHMT2, EIF2AK3, ELANE, ELK1, ENDOG, EPHA2, EPHB6, ERBB2, ETV4, EZH2, EZR, F10, F3, FADD, FAS, FASLG, FASN, FBLIM1, FER, FGF2, FN1, FOXA1, FOXC2, FOXO3, GDF2, GKN1, GLI2, GLO1, GLUD1, GNE, GRHL2, GSK3B, HAVCR2, HGF, HIF1A, HK2, HMCN1, HMGA1, HMOX1, HRAS, HSP90B1, HSPB1, HTRA1, ID2, IFI27, IGF1, IGF1R, IKBKG, IL6, ILK, INHBB, IQGAP1, IRF6, ITGA2, ITGA3, ITGA4, ITGA5, ITGA6, ITGA8, ITGAV, ITGB1, ITGB3, ITGB4, ITGB5, ITPRIP, JUP, KDM3A, KDR, KL, KLF12, KRAS, KRT14, LAMA3, LAMB3, LAMC2, LATS1, LDHA, LGALS1, LGALS3, LMO3, LPAR1, LRP1, LTB4R2, LTF, MAD2L1, MAOA, MAP2K1, MAP2K2, MAP3K1, MAP3K7, MAPK1, MAPK11, MAPK3, MAPK8, MAVS, MCL1, MDM2, MET, MGAT5, MMP11, MMP13, MMP2, MMP9, MNX1, MSLN, MTA1, MTDH, MTOR, MUC1, MYBBP1A, MYC, MYH9, MYO5A, NDRG1, NFE2L2, NGF, NKX2-1, NOTCH1, NOTCH3, NOX4, NQO1, NRAS, NTF3, NTRK1, NTRK2, NTRK3, OCLN, OGT, OLFM3, ONECUT1, PAK1, PAK2, PAK3, PAK4, PARP1, PBK, PCNA, PDCD4, PDCD6IP, PDGFRB, PDK4, PDPK1, PHLDA2, PIK3C2B, PIK3CA, PIK3CB, PIK3CG, PIK3R1, PIK3R2, PIK3R3, PIN1, PIP5K1C, PITPNC1, PLAT, PLAU, PLAUR, PLG, PLK1, PPARG, PPP1R13B, PPP2CA, PPP2R1A, PPP2R2D, PPP2R5A, PRDX4, PRKACA, PRKCA, PRKCI, PRKCQ, PRKD1, PRP4K, PTEN, PTGS2, PTHLH, PTK2, PTK2B, PTK6, PTPN1, PTPN11, PTRH2, PXN, PYCARD, QSOX1, RAC1, RAC3, RACK1, RAD9A, RAF1, RANBP9, RB1, RBFOX2, RBL2, RELA, RHOA, RHOB, RHOC, RHOG, RHOQ, RIPK1, ROCK1, RPS6KA3, RPS6KB1, S100A4, S100A7, SATB1, SCRIB, SDCBP, SERPINA1, SERPINB1, SERPINE1, SESN1, SESN2, SESN3, SETD2, SFN, SFRP1, SH3GLB1, SHC1, SIK1, SIK2, SIRPA, SIRT1, SIRT3, SIRT6, SKP2, SLC2A1, SLC39A6, SLCO1B3, SMAD4, SMAD7, SMARCE1, SNAI2, SOD2, SP1, SPHK1, SPIB, SPINK1, SPP1, SRC, SRSF3, STAT3, STK11, STK38, TAGLN, TFDP1, TGFB1, THBS1, TIAM1, TIMP1, TLE1, TLE5, TLN1, TLR3, TNC, TNFRSF10B, TNFRSF12A, TNFRSF1A, TNFSF10, TP53, TP63, TP73, TPM1, TRAF2, TRIM31, TSC2, TSG101, TUBB3, TWIST1, UBE2C, VEGFA, VPS37A, VTN, XAF1, XIAP, YAP1, YWHAZ, ZBTB7A, ZEB1, ZEB2, ZNF304, ZNF32

Column: aging-15-205005-s004.docx-0-Unicox
Caption: In total, we included 4**3**
Genes (413): ABHD2, ABHD4, ABL1, ACP1, ACTG1, ADAMTSL1, ADCY10, AFAP1L1, AFP, AKT1, AKT2, AKT3, ANGPTL2, ANGPTL4, ANKRD13C, ANXA2, ANXA5, APOBEC3G, AR, ARHGDIA, ARHGDIB, ARHGEF7, ATF2, ATF4, BAD, BAG1, BAG4, BAK1, BAX, BCAR1, BCL2, BCL2L1, BCL2L11, BCL2L15, BCL2L2, BDNF, BID, BIN1, BIRC3, BIRC5, BMF, BMP6, BNIP3, BNIP3L, BRAF, BRCA2, BRMS1, BSG, BST2, BUB1, BUB3, CALR, CASP10, CASP2, CASP3, CASP6, CASP8, CASP9, CAV1, CBL, CCAR2, CCDC178, CCDC80, CCN1, CCN2, CCN6, CCND1, CCR7, CD151, CD24, CD36, CD44, CD63, CDC25C, CDC42, CDCP1, CDH1, CDH2, CDH3, CDK1, CDK11A, CDK11B, CDKN1A, CDKN1B, CDKN2A, CDKN3, CEACAM1, CEACAM3, CEACAM4, CEACAM5, CEACAM6, CEACAM8, CEBPB, CEMIP, CFLAR, CHEK2, CLDN1, CLU, COL13A1, COL4A2, CPEB2, CPT1A, CRABP2, CRIPTO, CRYAB, CRYBA1, CSK, CSNK2A1, CSPG4, CTBP1, CTNNA1, CTNNB1, CTNND1, CTTN, CXCL12, CXCL8, CXCR4, CYCS, DAP3, DAPK1, DAPK2, DLG1, DOCK1, DYNLL2, E2F1, EDA2R, EDAR, EDIL3, EEF1A1, EEF2K, EGF, EGFR, EHMT2, EIF2AK3, ELANE, ELK1, ENDOG, EPHA2, EPHB6, ERBB2, ETV4, EZH2, EZR, F10, F3, FADD, FAS, FASLG, FASN, FBLIM1, FER, FGF2, FN1, FOXA1, FOXC2, FOXO3, GDF2, GKN1, GLI2, GLO1, GLUD1, GNE, GRHL2, GSK3B, HAVCR2, HGF, HIF1A, HK2, HMCN1, HMGA1, HMOX1, HRAS, HSP90B1, HSPB1, HTRA1, ID2, IFI27, IGF1, IGF1R, IKBKG, IL6, ILK, INHBB, IQGAP1, IRF6, ITGA2, ITGA3, ITGA4, ITGA5, ITGA6, ITGA8, ITGAV, ITGB1, ITGB3, ITGB4, ITGB5, ITPRIP, JUP, KDM3A, KDR, KL, KLF12, KRAS, KRT14, LAMA3, LAMB3, LAMC2, LATS1, LDHA, LGALS1, LGALS3, LMO3, LPAR1, LRP1, LTB4R2, LTF, MAD2L1, MAOA, MAP2K1, MAP2K2, MAP3K1, MAP3K7, MAPK1, MAPK11, MAPK3, MAPK8, MAVS, MCL1, MDM2, MET, MGAT5, MMP11, MMP13, MMP2, MMP9, MNX1, MSLN, MTA1, MTDH, MTOR, MUC1, MYBBP1A, MYC, MYH9, MYO5A, NDRG1, NFE2L2, NGF, NKX2-1, NOTCH1, NOTCH3, NOX4, NQO1, NRAS, NTF3, NTRK1, NTRK2, NTRK3, OCLN, OGT, OLFM3, ONECUT1, PAK1, PAK2, PAK3, PAK4, PARP1, PBK, PCNA, PDCD4, PDCD6IP, PDGFRB, PDK4, PDPK1, PHLDA2, PIK3C2B, PIK3CA, PIK3CB, PIK3CG, PIK3R1, PIK3R2, PIK3R3, PIN1, PIP5K1C, PITPNC1, PLAT, PLAU, PLAUR, PLG, PLK1, PPARG, PPP1R13B, PPP2CA, PPP2R1A, PPP2R2D, PPP2R5A, PRDX4, PRKACA, PRKCA, PRKCI, PRKCQ, PRKD1, PRP4K, PTEN, PTGS2, PTHLH, PTK2, PTK2B, PTK6, PTPN1, PTPN11, PTRH2, PXN, PYCARD, QSOX1, RAC1, RAC3, RACK1, RAD9A, RAF1, RANBP9, RB1, RBFOX2, RBL2, RELA, RHOA, RHOB, RHOC, RHOG, RHOQ, RIPK1, ROCK1, RPS6KA3, RPS6KB1, S100A4, S100A7, SATB1, SCRIB, SDCBP, SERPINA1, SERPINB1, SERPINE1, SESN1, SESN2, SESN3, SETD2, SFN, SFRP1, SH3GLB1, SHC1, SIK1, SIK2, SIRPA, SIRT1, SIRT3, SIRT6, SKP2, SLC2A1, SLC39A6, SLCO1B3, SMAD4, SMAD7, SMARCE1, SNAI2, SOD2, SP1, SPHK1, SPIB, SPINK1, SPP1, SRC, SRSF3, STAT3, STK11, STK38, TAGLN, TFDP1, TGFB1, THBS1, TIAM1, TIMP1, TLE1, TLE5, TLN1, TLR3, TNC, TNFRSF10B, TNFRSF12A, TNFRSF1A, TNFSF10, TP53, TP63, TP73, TPM1, TRAF2, TRIM31, TSC2, TSG101, TUBB3, TWIST1, UBE2C, VEGFA, VPS37A, VTN, XAF1, XIAP, YAP1, YWHAZ, ZBTB7A, ZEB1, ZEB2, ZNF304, ZNF32
